Paper: PMC5125403
Source: Rummagene, which extracts columns of genes from supplementary tables. Genes are given as human symbols even where the study used another organism, and not in the table's order.

Column: BTM2-1-193-s001.docx-5-Signaling_Molecules
Caption: FIGURE S1 Critical charge ratio (CR) is determined via gel electrophoresis by loading varying NP:siRNA ratios at different theoretical charge ratios. Critical charge ratio is the CR at which the free siRNA band is absent, indicating complete complexation with NP. (A) Image obtained after running and staining gel under illumination from a UV table. (B) Lane intensity plots produced in ImageJ. Bright bands are represented as negative peaks. (C) Band intensities from Image J and subsequent % siRNA complexation defined as the 100‐(band intensity/free siRNA band inteinsity*100). ND = not detectable TABLE S1 Polymer characterization. Verified by GPC1, Verified by NMR2 TABLE S2 NP characterization TABLE S3 siRNAs used in analysis herein TABLE S4 Primer sequences used in this study TABLE S5 p‐values adjusted using Benjamini‐Hochberg method depicting pathways enriched in upregulated and downregulated genes. See supplementary spreadsheet, “Supplemental_Table_S5.xlsx” TABLE S6 Differentially regulated genes involved in innate immune signaling pathways from RNAseq analysis listing official gene symbol, chromosomal locus, log2(fold‐change) of NP‐siRNA treated vs. untreated (NT) and FDR adjusted p‐value. * = no detectable expression in untreated samples. Italics indicate gene encoding a receptor  Click here for additional data file
Genes (49): IL13RA2, IL12A, IL11RA, CXCL5, CCL2, IL16, TNFRSF10B, CXCL11, IL27RA, TNFRSF21, IL1A, TNFAIP1, NFKB1, TNFAIP3, NFKBIB, IFNGR1, CXCL10, TNFAIP2, CCL3, CCL8, CCL20, TNFRSF11A, TNFRSF14, IL1R1, IL36B, IL26, NFKBIA, IRF7, CCL5, NFKB2, IL7R, TNFRSF1B, TNFRSF11B, CCL26, TNFAIP6, CCR1, TNFSF9, TIPE3, TNFRSF10D, TLR3, IL32, RIGI, CXCL3, CXCL12, CXCL8, TNFSF10, IL1B, NFKBIE, TNFRSF10C
